Paper: PMC12190435
Source: Rummagene, which extracts columns of genes from supplementary tables. Genes are given as human symbols even where the study used another organism, and not in the table's order.

Column: fimmu-16-1585007.nxml-Table_1-Gene
Genes (19): CDH1 CLDN1 CLDN12 CLDN3 CLDN4 CLDN7 DCLK1 F11R GP2 HPRT1 LGR5 LYZ MKI67 MUC2 OCLN TJP1 TJP2 TJP3 VIL1
